Paper: PMC12733283
Gene lists read by software from the paper's tables and supplementary files (Rummagene). Names were converted to human gene symbols, whatever the organism studied; row order is not kept.

Column: ijms-26-12111.nxml-Table_1-Gene; ijms-26-12111.nxml-Table_2-GENE; ijms-26-12111.nxml-Table_3-Unnamed_0
Genes (30): AGO1, ARID1A, ATN1, ATP1A1, CTNNA1, EFNB2, EXT1, FAT1, FOXA2, GDF7, HAND1, HIF1A, HOXB3, IFT172, KRT17, LAMA5, LRP5, MAML1, MEN1, MYH3, NCOR2, NXN, ROBO1, RPGRIP1L, RYR1, SLC32A1, TENM4, TP53BP2, VWA8, ZNF319
